Paper: PMC10242934 (part 1 of 9)
Gene lists read by software from the paper's tables and supplementary files (Rummagene). Names were converted to human gene symbols, whatever the organism studied; row order is not kept.

Column: 12967_2023_4211_MOESM8_ESM.xlsx-ccmGDB_genes-Gene
Caption: Additional file 8: Table S7. Mutated metabolic genes detected within the scope of the nDNA analysis and GO terms of the according genes. Pages one and two refer to genes detected using the list of metabolic genes from ccmGDB. Results of the second version based on genes from Rosario et al. are listed on pages three and four
Genes (62): ABCB1 ABCB11 ABCC3 ACAN ACSL6 ADCY4 AKR1C4 AKT1 AOC3 APOB ARSI CHDH CHST6 CNOT12 CREBBP CTNNB1 DBH DDX6 EDC4 EIF3G EP300 FAH FBXW7 GBA1 GNAS GPAM IDH1 LCT MED12 MUC12 MUC16 MUC17 MUC4 NME5 NOS1 NUP210 NUP214 PABPC1 PAX6 PDE11A PFAS PI4KA PIK3CA PIK3CD PIK3R1 PLCE1 PRKACA PRKAR1A PSMC3 PTEN SDHA SIN3A SLC25A13 SMPD4 TEAD1 TP53 TPH2 TPO TPTE2 UGT2A3 XPO1 YAP1

Column: 12967_2023_4211_MOESM8_ESM.xlsx-Rosario_et_al_genes-Gene
Genes (39): ABCA4 ACSL6 ADCY4 AKR1C4 ALDH1L1 AOC3 ATP12A CHDH CHST6 CYP2B6 DBH EHMT1 FAH FOLH1 GBA1 GPAM IDH1 KMT2B KMT2C KMT2D LCT NOS1 NSD1 PDE11A PFAS PI4KA PIK3CA PIK3CD PLCE1 PRDM6 PRMT2 PTEN SDHA SETD2 SLC25A13 SMPD4 TPH2 TPO UGT2A3

Column: 12967_2023_4211_MOESM7_ESM.xlsx-TME-Macrophages
Caption: When looking at the number of cells from different samples per cluster (Additional file **7**)  Additional file 7: Table S6. Technical details on the sequencing runs of the six MB samples used for scRNA-seq analysis. For both scRNA-seq cohorts, the number of cells per patient and cluster is shown for the regular UMAP based on all genes and the UMAP based solely on metabolic genes. For the RMB cohort, MB group and subgroup affiliations are derived from Riemondy et al. Furthermore, a list of marker genes for cells from the TME has been provided. Lists of DEGs and analysed pathways from scRNA-seq analyses described in the Additional file 1 have been added for both scRNA-seq datasets
Genes (5): CD163 CSF1R MRC1 MS4A7 TGFBI

Column: 12967_2023_4211_MOESM7_ESM.xlsx-TME-Oligodendrocytes
Genes (6): MOBP MOG OLIG1 OPALIN PLP1 SOX10

Column: 12967_2023_4211_MOESM7_ESM.xlsx-MSMB_reg_UMAP_DEG-Cluster_0
Genes (823): AANAT AATF ABLIM1 ACAT2 ACLY ACTL6B ACTR1A ADCY1 ADGRB3 ADGRV1 AFAP1 AKAP9 AKIRIN2 ALDOA ANAPC11 ANKIB1 ANP32E ANXA5 AP1S2 AP5M1 APLP1 APLP2 APMAP APP ARHGAP18 ARHGAP21 ARHGAP5 ARHGEF12 ARHGEF3 ARID4A ARL3 ARL4D ARL5A ARL6IP1 ASPHD1 ASPM ASRGL1 ASTN2 ATAD2 ATP1A1 ATP5F1A ATP5F1B ATP5F1E ATP5ME ATP5MJ ATP5MK ATP5PO ATP6V0E2 ATP6V1B2 ATP6V1G2 ATXN10 ATXN7 B2M B3GALNT2 BAIAP2 BASP1 BAZ2B BBLN BCAP31 BHLHE22 BIRC5 BMERB1 BMI1 BNC2 BNIP3 BOD1L1 BRCA1 BRI3 BSG BTG3 BUB3 C11orf58 C12orf57 C6orf62 CA11 CA4 CACNA1A CACNA1G CACNA2D1 CADM3 CADPS CALD1 CALM2 CALM3 CALR CAMK2B CAMK2N1 CARHSP1 CARMIL1 CBLN1 CBX3 CCDC88A CCNA2 CCNB1 CCNB2 CCND2 CCNG2 CD47 CD9 CDH18 CDH23 CDHR1 CDK1 CDK14 CDK5R1 CDK6 CDKN1B CDKN2D CDKN3 CEACAM21 CELF4 CENPF CENPK CENPU CENPV CEP15 CEP170 CERK CFL1 CHAF1A CHCHD2 CHEK1 CHGA CHL1 CHLSN CHRM3 CHURC1 CIAO2B CIPC CIRBP CISD1 CKAP2 CKS1B CKS2 CLIP1 CLIP3 CLSPN CLTA CMC2 CMPK1 CNP CNTN1 CNTNAP2 COA3 COL27A1 COMMD3 COPS9 COX20 COX4I1 COXFA4 CPE CPLX3 CRABP2 CRACR2B CRMP1 CRYBG3 CSNK1E CSPG5 CSRNP3 CSRP2 CST3 CTBP2 CTTNBP2 CUEDC2 CXCL14 CXXC5 DAAM1 DACH1 DBF4 DBI DCBLD2 DCN DCTPP1 DCX DCXR DDAH2 DDX1 DDX39A DEK DENND2B DGKB DIPK2A DISP3 DLGAP1 DMD DNAJB1 DNAJC1 DNAJC15 DNAJC9 DNPH1 DOK6 DPP7 DPYSL4 DUSP5 DYNC1I1 DYNC1LI2 DYNC2I1 DYNLL2 EAPP EBF1 ECI2 EEF1B2 EFHC1 EFNA1 EIF3E EIF3J EIF3L EIF4EBP2 EIF4G2 ELAVL3 ELOVL4 EN2 ENC1 ENO2 EOMES EPB41 EPS8 ERC1 ERG28 ESRRG ESYT2 ETV1 EXPH5 EYS EZH2 EZR FABP5 FAM107B FAM133A FAM133B FAM181B FBLN1 FBXO28 FHL1 FLRT3 FMNL2 FNBP1L FNDC5 FOS FRMD4B FSCN1 FSTL5 FTH1 FUNDC2 FUS FXYD6 GABARAPL2 GABRA1 GABRA5 GABRB3 GABRG2 GADD45G GAP43 GAPDH GATAD1 GATM GDI1 GDI2 GEM GINS2 GLCCI1 GLCE GLG1 GLRX5 GLUL GMNN GNB1 GNB2 GNB3 GNB5 GNG13 GNG2 GNG4 GNG5 GOLGA8A GOLGA8B GPC2 GPC6 GPM6A GPM6B GPR155 GPX1 GRIK1 GRM8 GSTO1 GTPBP10 GTSE1 GULP1 H1-0 H1-10 H1-2 H1-3 H1-4 H2AC25 H2AJ H2AX H2AZ1 H2AZ2 H3-3A H4C3 HACD3 HDAC9 HELLS HERPUD1 HES6 HEY1 HIRIP3 HK1 HK2 HLA-A HMGB1 HMGB2 HMGB3 HMGN2 HMGN3 HNRNPA2B1 HNRNPD HNRNPF HNRNPH3 HP1BP3 HPCA HPCAL1 HSBP1 HSD17B11 HSPA1A HSPA1B HSPA8 HSPB1 HSPD1 HTATSF1 IDH1 IDH2 IDH3G IER2 IGSF21 IMPDH1 IMPDH2 IMPG2 INHBB INSM1 IRF2BPL ISYNA1 ITGB1 JADE1 JAK1 JPT1 JUNB KALRN KAT6B KCNA1 KCNA5 KCNB2 KCNIP4 KHDRBS1 KHDRBS2 KIF1B KIF20B KIF22 KIF5B KIF5C KIFBP KLF12 KNSTRN KPNA2 KRAS KRIT1 KTN1 LAGE3 LAMA2 LAPTM4B LBR LDHB LGALS3BP LHFPL6 LHX1 LHX2 LIMCH1 LMO4 LMO7 LRATD1 LRRIQ1 LRRN1 LRRTM4 LTBP3 MAB21L1 MACF1 MACROD2 MACROH2A1 MACROH2A2 MAD2L1 MAL2 MAP1B MAP1LC3B MAP2 MAP4K4 MAPK6 MAPK8 MAPT MARCKS MAZ MCC MCM3 MCM7 METAP2 METTL26 MFAP4 MFSD11 MIDN MIF MIS18BP1 MKI67 MLLT11 MLLT3 MNAT1 MPC2 MPP3 MPP4 MRFAP1 MRPL40 MRPL43 MSI1 MSRA MSRB2 MT-ND1 MT-ND5 MT-ND6 MT1F MT1X MT2A MTCL2 MTERF1 MYL6 MYL6B MYO10 MYT1L MZT1 NAB1 NALF1 NAP1L3 NAP1L5 NASP NBEA NCAM1 NCAPG NCKAP5 NCOR2 NDUFA3 NDUFA6 NDUFAB1 NDUFB10 NDUFB11 NDUFB8 NELL2 NETO2 NEUROD1 NEUROD2 NEUROG1 NFE2L2 NFIA NFIB NFIX NKAIN3 NNAT NPR3 NR2F1 NRCAM NRDE2 NREP NRL NRN1 NRXN1 NSD2 NSG1 NSG2 NSMCE1 NTRK3 NUCKS1 NUDT1 NUF2 NUP50 NUSAP1 ODC1 OLFM3 ORC6 OSBPL1A PAFAH1B3 PAG1 PARP6 PCBP4 PCDH17 PCDH9 PCDHB9 PCLAF PCLO PCNA PCSK1N PDE1C PDE4D PEA15 PEBP1 PEG10 PEPD PERP PET100 PEX1 PEX5L PGAM1 PGAP1 PGLS PGM2L1 PGRMC2 PHACTR1 PHACTR2 PHLDA1 PHTF1 PIK3R1 PKIA PKM PLAGL1 PNISR POLR2B POLR2F POLR2L POU2F1 PPFIA2 PPIA PPP1CB PPP1R14B PPP2R2B PPP3CA PPP3CB PRC1 PRCP PRDX1 PRDX3 PRDX5 PRKAR1A PRKD3 PRKX PRMT1 PRRT2 PRXL2A PSAP PSIP1 PSMB5 PSMC5 PTBP2 PTHLH PTMS PTN PTP4A3 PTPN11 PTPRG PTPRO PTPRS PTTG1 RAB11A RABGAP1L RAC1 RAD21 RAD51AP1 RALGPS2 RALYL RANBP1 RARS2 RASGEF1B RASSF8 RBFOX1 RBFOX3 RBM48 RBP1 RBX1 RCBTB2 RELN RERE REV3L RGN RGS17 RHEB RHOB RIC3 RNASEH2A RND3 RNF145 ROCK2 ROGDI ROMO1 RPA3 RPF1 RPH3A RPL13 RPL19 RPL23A RPL26 RPL34 RPL39 RPL41 RPLP1 RPP30 RPRML RPS14 RPS24 RPS26 RPS27 RPS28 RPS29 RPS3A RPSA RRM2 RTN1 RTN3 RUFY3 RUNDC3B RUNX1T1 RWDD4 RXYLT1 RYBP S100A10 SAMD3 SAR1A SAT1 SBK1 SCG2 SCG3 SCN3B SCOC SDCBP SDCCAG8 SEC62 SEMA3E SEPTIN11 SEPTIN3 SEPTIN7 SEPTIN9 SERPINF1 SERPING1 SESN3 SEZ6L SEZ6L2 SF3B2 SGCB SGK1 SGO1 SGO2 SH3BGRL3 SH3BP5 SH3GL2 SH3GL3 SH3PXD2A SHQ1 SINHCAF SKA2 SLBP SLC12A2 SLC22A17 SLC25A4 SLC26A7 SLC30A9 SLC35A1 SLC38A1 SLC38A2 SLC7A14 SLC8A1 SLIRP SMAD1 SMARCB1 SMARCD3 SMC2 SMC3 SMC4 SMIM14 SMIM24 SMOC1 SMS SNCA SNCAIP SNN SNU13 SOD1 SON SOX11 SPAG9 SPATS2L SPINT2 SPOCK1 SPTAN1 SPTBN1 SPTSSA SRI SRP72 SRRM2 SRRM4 SRSF3 SRSF5 SRSF7 SSRP1 SSTR2 ST18 STARD9 STAT3 STMN1 STMN2 STOM STOX2 SUMO2 SV2B SYNE2 SYT4 SYTL4 TAF11 TAFA4 TAGLN3 TAOK1 TAOK3 TBCB TCEAL2 TCEAL5 TCF25 TDRD9 TERF1 TERF2IP TESC TET1 TGIF1 THRA TIGAR TIMM10 TK1 TLE1 TMA7 TMEM108 TMEM132B TMEM147 TMEM176B TMEM35A TMEM38B TMEM98 TMOD2 TMPO TMSB15A TMSB4X TMTC2 TNIK TOB1 TOP2A TP53BP2 TPGS2 TPI1 TPT1 TPX2 TRAK2 TRIM24 TRIM36 TRIM37 TRIM9 TRPM3 TSC1 TSC22D3 TSHZ3 TSPAN7 TTC3 TTR TUBA1A TUBA1B TUBA1C TUBB TUBB2A TUBB2B TUBG1 TULP1 TULP3 TYMS UBC UBE2C UBE2I UBE2L6 UBE2S UBE2T UBL5 UBTF UCHL1 UFD1 UGCG UHRF1 UNC119 UNC5B UNC5D UQCC2 UQCR11 UQCRC2 UQCRQ USP1 USP46 UTRN VCAN VDAC2 VEGFB VPS35 VSTM2A WSB1 WSB2 XRCC5 XRCC6 YPEL3 YWHAH YWHAQ ZBTB18 ZBTB20 ZBTB38 ZC2HC1A ZDHHC22 ZEB1 ZEB2 ZFHX4 ZFP36L1 ZIC2 ZIC4 ZMIZ1 ZNF385B ZNF385D ZNF704 ZNF92 ZWINT

Column: 12967_2023_4211_MOESM7_ESM.xlsx-MSMB_reg_UMAP_DEG-Cluster_1
Genes (453): AANAT AATF ABL2 ACTL6B ADCY1 ADGRV1 AKAP9 ALDOA ANKIB1 ANXA5 AP5M1 APP ARF5 ARHGAP18 ARHGAP5 ARL4D ARL6IP1 ARL6IP5 ASPHD1 ASPM ATAD2 ATP5F1B ATP5F1E ATP5MJ ATP5PO ATP6V0D1 ATP6V0E2 ATP6V1G2 ATXN7 B2M B3GALNT2 BAIAP2 BAZ2B BBLN BEX3 BHLHE22 BIRC5 BLCAP BMI1 BSG CA11 CA4 CACNA2D1 CADM3 CAMK2B CAMK2N1 CAPZA2 CARHSP1 CARMIL1 CBLN1 CCDC102B CCNB1 CCNB2 CCND2 CD24 CD9 CDH18 CDHR1 CDK1 CDK5R1 CDKN3 CELF4 CENPF CENPW CFL1 CHGA CHGB CHL1 CHMP2A CHRM3 CIAO2B CKAP2 CKS1B CKS2 CLIP3 CLSPN CMC1 COA3 COL27A1 COMMD3 COPE COX4I1 COXFA4 CPLX3 CRABP2 CRMP1 CRYBG3 CSRP2 CTTNBP2 CUEDC2 CXADR CXCL14 DAAM1 DACH1 DBN1 DCBLD2 DCN DCX DDAH2 DGKB DIPK2A DLGAP1 DMD DNAJC15 DNPH1 DOK6 DPP7 DPYSL4 DST DUT DYNC1I1 DYNC2I1 EBF1 ECHS1 EIF3J EIF3L EIF4A2 ELAVL3 ELOVL4 EOMES EPS8 ESRRG ESYT2 ETV1 EXPH5 EYS FABP5 FAM133A FAM133B FBXO28 FKBP5 FKBP8 FOS FRMD4B FSCN1 FSTL5 FTH1 FXYD6 GABARAPL2 GABRA5 GABRB3 GABRG2 GADD45A GADD45G GAP43 GATAD1 GDI1 GEM GLCCI1 GLG1 GLIPR2 GLUL GNB3 GNB5 GNG5 GPC6 GPR155 GRIK1 GRIP2 GTSE1 H1-0 H2AC25 H2AJ H2AZ1 H4C3 HACD3 HDAC9 HERPUD1 HLA-A HLA-B HLA-C HMGB2 HMGN2 HNRNPAB HNRNPH2 HPCA HSBP1 IDH2 IDH3G IER2 IGF2BP3 IMPG2 INHBB ITFG1 ITGB1 JPT1 JUND KCNB2 KCNIP4 KHDRBS2 KPNA2 KRIT1 KTN1 LAPTM4B LDHA LHFPL6 LHX1 LMO7 LRATD1 LRRN1 LSM5 MAB21L1 MACROD2 MACROH2A2 MAD2L1 MAGED2 MAL2 MAP1LC3B MAP2 MAPT MCC METAP2 MFAP4 MIF MKI67 MLLT11 MLLT3 MPP3 MPP4 MSRB2 MT-ATP6 MT-CO3 MT-ND3 MT-ND4L MT-ND5 MT1F MTERF1 MYL6 MYT1L NALF1 NCAM1 NCOR2 NDN NDUFA3 NDUFB1 NDUFB11 NDUFB8 NELL2 NEUROD1 NEUROD2 NEUROG1 NFE2L2 NFIA NFIB NFIX NKAIN3 NME3 NMRAL1 NNAT NPR3 NRCAM NRL NRN1 NRXN1 NSG1 NSG2 NUF2 NUSAP1 OLFM1 PAFAH1B3 PAX6 PCDH17 PCDH9 PCLAF PCLO PCNA PCSK1N PDE1C PEBP1 PEG10 PERP PET100 PEX1 PGAM1 PGAP1 PGM2L1 PGRMC2 PHACTR2 PHLDA1 PKM PLAGL1 PODXL2 POLR2F POLR2L PPFIA2 PPIB PPP2R1A PPP2R2B PRC1 PRCP PRDX1 PRDX2 PRDX5 PRKD3 PRKX PSAP PSMB5 PTHLH PTN PTP4A3 PTPRO PTTG1 RAB18 RAB1A RABGAP1L RALGPS2 RALYL RBFOX1 RBM48 RBP1 RELN REV3L RGN RIMS2 RNF145 ROGDI ROMO1 RPH3A RPL10 RPL19 RPL23A RPL26 RPL37 RPL37A RPL39 RPL41 RPRML RPS21 RPS24 RPS26 RPS27 RPS28 RPS29 RRM2 RSPO3 RTN1 RTN3 RUNDC3B S100A10 SAMD3 SCAND1 SCG2 SCG3 SDCBP SEPTIN9 SERPINF1 SERPING1 SEZ6L2 SH3BP5 SH3GL2 SH3GL3 SINHCAF SIPA1L2 SLC12A2 SLC24A2 SLC25A4 SLC38A1 SLC8A1 SLIRP SMAD1 SMARCB1 SMARCD3 SMC2 SMC3 SMC4 SMOC1 SNCAIP SNRPF SNU13 SOD1 SOX11 SPATS2L SPOCK1 SPTSSA SRRM4 SSR4 ST18 STARD9 STAT3 STMN2 SYP SYT4 TAFA4 TAGLN3 TBCB TCEAL2 TCEAL4 TCEAL5 TDRD9 TERF1 TERF2IP TESC THRA TIGAR TLE1 TLE5 TMEM132B TMEM176B TMEM192 TMEM35A TMEM38B TMEM98 TMSB4X TOP2A TPI1 TPX2 TRA2B TRAK2 TRAPPC2L TRAPPC4 TRIM36 TSC22D3 TSHZ3 TSPAN7 TTR TUBA1A TUBA1B TUBA1C TUBB2A TUBB2B TUBB4B TULP1 TYMS UBC UBE2B UBE2C UBE2L6 UBE2S UBE2T UCHL1 UGCG UNC119 UNC5D UQCRC2 VDAC2 VIM VPS35 VSTM2A WSB1 XRCC6 YPEL3 YWHAQ ZBTB18 ZBTB20 ZBTB38 ZC2HC1A ZEB2 ZFAND6 ZFHX4 ZIC2 ZNF385B ZNF385D ZNF428

Column: 12967_2023_4211_MOESM7_ESM.xlsx-MSMB_reg_UMAP_DEG-Cluster_2
Genes (628): ABLIM1 ADGRL3 ADGRV1 AFAP1 AKAP9 AKT3 ALDOA ANAPC11 ANKIB1 ANP32E AP5M1 APP ARHGAP18 ARHGEF12 ARL3 ARL6IP1 ASPHD1 ASRGL1 ASTN2 ATAD2 ATP1B1 ATP2B1 ATP5F1A ATP5F1B ATP5F1E ATP5MJ ATP5MK ATP6V0D1 ATP6V0E2 ATP6V1G2 ATXN10 ATXN7 B2M B3GALNT2 BAIAP2 BASP1 BAZ1A BAZ2B BBLN BCL11B BEX1 BEX3 BICD1 BIRC5 BLCAP BLOC1S1 BMERB1 BMI1 BNC2 BNIP3 BOD1L1 BSG BTF3 BTG3 BUB3 C12orf57 CA11 CA4 CACNA1G CACNA2D1 CADM3 CALM2 CALM3 CAMK2N1 CAPZA2 CARHSP1 CARMIL1 CBLN1 CBX3 CCDC88A CCNB1 CCNB2 CCND2 CCNG2 CD47 CD9 CDH18 CDHR1 CDK1 CDK14 CDK5R1 CDKN1B CDKN2D CDKN3 CEACAM21 CELF4 CENPF CENPU CENPW CEP15 CEP170 CETN3 CHD7 CHGB CHL1 CHN2 CHRM3 CIRBP CISD1 CKAP2 CKB CKS1B CKS2 CLIP3 CLSPN CMC2 CNP CNTNAP2 COA3 COL27A1 COMMD3 COX20 COXFA4 CPE CRABP2 CRMP1 CRYBG3 CSNK1E CSPG5 CSRP2 CST3 CTTNBP2 CUEDC2 CXADR CXXC4 DAAM1 DACH1 DBI DCBLD2 DCTPP1 DCXR DDAH2 DEK DGKB DIPK2A DISC1 DISP3 DLGAP1 DMD DNAJC15 DNAJC9 DPYSL4 DRAP1 DRAXIN DSP DST DUT DYNC1I1 DYNC1LI2 DYNC2I1 DYNLL2 EBF1 EEF1A1 EIF3E EIF3J EIF3M EIF4A1 EIF4E ELAVL3 EN2 EOMES EPB41 EPS8 ERC1 ESRRG ESYT2 ETV1 EXPH5 EYS FABP5 FAM107B FAM133B FAM181B FBL FBLN1 FBXL5 FBXO28 FHL1 FMNL2 FRMD4B FTH1 FUS FXYD6 GABARAPL2 GABRA5 GABRB3 GABRG2 GALNT14 GAP43 GATAD1 GDI1 GEM GINS2 GLCE GLG1 GLIPR2 GMNN GNB3 GNG11 GNG4 GNG5 GOLGA8A GOLGA8B GPC6 GPM6B GPR155 GRIK1 GRM8 GSTO1 GTPBP10 GTSE1 H1-0 H1-10 H1-3 H2AJ H2AX H2AZ1 H2AZ2 H4C3 HACD3 HELLS HERPUD1 HEY1 HIRIP3 HLA-A HMGA1 HMGB2 HMGN2 HMGN5 HNRNPA1 HNRNPA2B1 HNRNPF HNRNPH3 HOXD3 HPCA HPCAL1 HSBP1 HSD17B11 HSP90AB1 HSPA1A HSPA1B HTATSF1 IDH2 IER2 IGSF21 IMPG2 INSM1 ITGB1 ITM2B ITSN1 JADE1 JPT1 JUNB KALRN KAT6B KCNA1 KCNA5 KCNB2 KCNIP4 KIF1B KIF20B KIF22 KIF5B KIF5C KIFBP KLF12 KLHDC8A KPNA2 KRIT1 KTN1 LAGE3 LAPTM4A LAPTM4B LDHA LDHB LHX1 LHX2 LIMCH1 LMO4 LRRN1 MAB21L1 MACF1 MAD2L1 MAP1LC3B MAP2 MAP4K4 MAPK8 MAPT MARCKS MDK MFAP4 MFSD11 MIF MIS18BP1 MKI67 MLLT3 MPHOSPH8 MPP3 MRFAP1 MRPL43 MSI1 MSRA MSRB2 MT-ATP6 MT-CYB MT-ND6 MT1F MT1X MT2A MTERF1 MYC MYL6 MYO10 MZT1 NALF1 NAP1L1 NBEA NCAM1 NCOR2 NDUFA6 NDUFAF3 NDUFB10 NDUFB11 NDUFB8 NEFM NELL2 NETO2 NEUROD1 NEUROD2 NEUROG1 NFE2L2 NFIA NFIB NFIX NME3 NNAT NPM1 NPTX1 NR2F1 NRN1 NSD2 NSG2 NTN5 NUCKS1 NUF2 NUP93 NUSAP1 NXPH4 ODC1 OLFM1 PAFAH1B3 PCBP4 PCDH17 PCLAF PCNA PCSK1N PDE1C PEBP1 PET100 PEX1 PEX5L PFDN4 PGAM1 PGAP1 PGM2L1 PGRMC2 PHACTR1 PHACTR2 PIK3R1 PKM PLAGL1 PLK2 POLR2B POLR2L POU2F1 PPFIA2 PPP1CB PPP1R14B PPP3CA PRC1 PRCP PRDX1 PRDX3 PRDX5 PRKAG2 PRKAR1A PRKD3 PRKX PRRT2 PRXL2A PSAP PSIP1 PSMB5 PSMD14 PTBP2 PTEN PTHLH PTMS PTPN11 PTPRO PTPRS PTTG1 RAB11A RAB18 RAC1 RACK1 RANBP1 RASSF8 RBFOX1 RBFOX3 RBM3 RBM48 RBP1 RELN REX1BD RHEB RNASEH2A ROCK2 ROGDI RPF1 RPH3A RPL10A RPL11 RPL13A RPL18A RPL21 RPL22 RPL26 RPL27A RPL28 RPL29 RPL34 RPL35 RPL35A RPL36 RPL37 RPL37A RPL38 RPL39 RPL4 RPL41 RPL5 RPL6 RPL7 RPL7L1 RPLP0 RPRML RPS12 RPS14 RPS15 RPS15A RPS17 RPS18 RPS19 RPS2 RPS20 RPS21 RPS23 RPS24 RPS26 RPS27 RPS27L RPS28 RPS29 RPS6 RPS7 RPS8 RSPO3 RTN1 RTN3 RUFY3 RUNDC3B RUNX1T1 RYBP S100A10 SAMD3 SAR1A SAT1 SATB1 SCG2 SCOC SELENOW SEMA3A SEPTIN3 SEPTIN9 SERPINF1 SERPING1 SESN3 SEZ6 SGCB SH3BGRL SH3BGRL3 SH3BP5 SH3GL2 SH3GL3 SH3PXD2A SINHCAF SIPA1L2 SKA2 SLBP SLC16A1 SLC22A16 SLC22A17 SLC25A4 SLC38A1 SLC7A14 SLC8A1 SMAD1 SMARCB1 SMARCD3 SMC3 SMC4 SMIM14 SMOC1 SMS SNCAIP SNRPE SNRPF SNU13 SOD1 SOX11 SPAG9 SPATS2L SPOCK1 SPTAN1 SRI SRRM4 ST18 STARD9 STAT3 STMN1 STMN2 STOX2 SYNE2 SYP SYT4 TAF15 TAGLN3 TAL2 TBC1D5 TBCB TCEAL2 TCEAL3 TCEAL4 TCEAL5 TCEAL7 TCEAL9 TCF25 TDRD9 TERF1 TERF2IP TESC TET1 THRA TIGAR TLCD3B TLE1 TMEM108 TMEM123 TMEM132B TMEM176B TMEM35A TMEM98 TMOD2 TMPO TMSB15A TNFRSF14 TOP2A TP53BP2 TPGS2 TPI1 TPM1 TPX2 TRAPPC2L TRIM9 TRIP10 TSC22D3 TSHZ3 TSPAN5 TSPAN7 TUBA1A TUBA1B TUBA1C TUBB2A TUBB2B TULP1 TXN TYMS UBC UBE2C UBE2L6 UBE2S UBE2T UBTF UCHL1 UGCG UNC5D UNCX UQCR10 USP1 UTRN VAMP2 VDAC2 VPS35 VSTM2A VWA5A WSB1 YPEL3 YTHDF2 YWHAH YWHAQ ZBED11 ZBTB18 ZBTB20 ZBTB38 ZC2HC1A ZEB1 ZEB2 ZFAND6 ZFHX4 ZFP36L1 ZIC4 ZMIZ1 ZNF385B ZNF385D ZNF704 ZNF711 ZWINT

Column: 12967_2023_4211_MOESM7_ESM.xlsx-MSMB_reg_UMAP_DEG-Cluster_3
Genes (457): ACAT2 ACOT7 ACTG1 ACTL6A ACYP1 AMER2 ANAPC11 ANP32B ANP32E APOLD1 ARHGAP11A ARHGAP11B ARL4D ARL6IP5 ARL6IP6 ASF1B ASPM ASRGL1 ATAD2 ATAD5 AURKA AURKB BARD1 BARHL1 BAZ2B BIRC5 BLM BRCA1 BRCA2 BRIP1 BSG BTG1 BTG3 BUB1B BUB3 C12orf75 C21orf58 C6orf62 CA4 CALM2 CALM3 CAMTA1 CARHSP1 CASP8AP2 CBX3 CBX5 CCDC34 CCNA2 CCNB1 CCNB2 CCND2 CCNE2 CCP110 CD24 CD9 CDC20 CDC25C CDC45 CDC6 CDCA2 CDCA3 CDCA4 CDCA5 CDCA7 CDCA8 CDK1 CDK2 CDK4 CDK5RAP2 CDKN2C CDKN2D CDKN3 CENPA CENPE CENPF CENPH CENPK CENPM CENPN CENPU CENPW CEP152 CHAF1A CHEK1 CHGB CIP2A CIRBP CISD2 CIT CKAP2 CKAP2L CKLF CKS1B CKS2 CLGN CLPTM1L CLSPN CMC2 CNTLN COMMD4 COX8A COXFA4 CPAP CRABP2 CSE1L CSRP2 CST3 CTNNAL1 DBF4 DCXR DDAH2 DDX24 DDX39A DEK DEPDC1B DHFR DIAPH3 DLGAP5 DNAJC9 DNMT1 DPYSL3 DSN1 DTL DTYMK DUT DYNC2I1 DYNC2I2 E2F3 ECT2 EEF1B2 EIF3E EIF4EBP1 EMC9 ESCO2 ESYT2 EXOSC8 EZH2 FAM111A FAM111B FANCA FANCD2 FANCI FANCL FBLN1 FBXO5 FDPS FEN1 FOXM1 FSCN1 FTL FUZ GABRG2 GADD45A GADD45G GAPDH GGCT GGH GINS2 GMNN GNB3 GPM6A GPR155 GPX4 GRIA2 GTSE1 H1-10 H1-2 H1-3 H1-4 H1-5 H2AC20 H2AX H2AZ1 H2AZ2 H2BC9 H4C3 HAT1 HAUS1 HAUS8 HDAC2 HELLS HES6 HINT2 HIRIP3 HJURP HMGB1 HMGB2 HMGB3 HMGN1 HMGN2 HMGXB4 HNRNPA0 HNRNPA2B1 HNRNPA3 HNRNPAB HNRNPD HNRNPR HPRT1 HSP90AB1 HSPA5 IDH1 IDH2 IER2 IFT25 IMPG2 JADE1 KDELR2 KDM5B KHDRBS2 KIF11 KIF15 KIF20A KIF20B KIF22 KIF23 KIF2C KIF4A KIFC1 KMT2E KNL1 KNSTRN KPNA2 LDHB LEMD1 LGALS3BP LIG1 LMNB1 LMNB2 LMO7 LRR1 LSM3 LSM4 LSM5 LSM6 MACROH2A1 MAD2L1 MAD2L2 MAGOHB MAP1LC3A MAP1LC3B MARCKSL1 MCM10 MCM2 MCM3 MCM4 MCM5 MCM6 MCM7 MELK MGME1 MIDN MIS18A MIS18BP1 MKI67 MMS22L MND1 MNS1 MT-ATP6 MT-ND3 MT-ND5 MT2A MTHFD2 MTUS1 MXD3 MYBL1 MYBL2 MYT1L MZT1 MZT2A MZT2B N4BP2L2 NAP1L1 NASP NCAPD2 NCAPD3 NCAPG NCAPG2 NCAPH NCOR2 NDC80 NEK2 NEUROG1 NFATC2IP NICOL1 NMU NOP56 NPR3 NREP NRL NSD2 NUCB2 NUCKS1 NUDT1 NUF2 NUP62 NUSAP1 ODC1 OIP5 ORC6 PA2G4 PAFAH1B3 PARP2 PARPBP PBK PCLAF PCNA PEBP1 PFDN5 PHF19 PHGDH PHLDA1 PKM PKMYT1 PLP2 PNISR POLD2 POLD3 PPDPF PPIA PRC1 PRDX1 PRIM1 PRPSAP1 PRR11 PRRT2 PSIP1 PSMC3 PSMC3IP PSME2 PSRC1 PTHLH PTMA PTN PTTG1 RAB3A RACGAP1 RAD21 RAD51 RAD51AP1 RAD51C RAN RANBP1 RBBP7 RBFOX2 RCC1 RDX RELN RERE RFC2 RFC3 RFC4 RFC5 RHEB RHNO1 RIC3 RMI2 RNASEH2A RNASEH2B RPA2 RPA3 RPH3A RPL34 RPS4Y1 RRM1 RRM2 RTKN2 S100A10 SACK1D SAE1 SAMD3 SAT2 SEC62 SELENOW SEPTIN7 SERINC1 SERPINF1 SGK1 SGO1 SGO2 SHCBP1 SIVA1 SKA2 SKA3 SLBP SLC25A6 SLF1 SMC1A SMC2 SMC3 SMC4 SMS SNRPB SNRPD1 SNRPG SOX4 SPAG5 SPC24 SPC25 SPOCK1 SRGAP3 SRRM4 SRSF10 SRSF2 SRSF3 SRSF5 SRSF7 SSRP1 SSTR2 STMN1 SUPT16H SUZ12 SYNE2 SYT4 TACC3 TAFA4 TDRD9 TECR TEX30 TIMELESS TK1 TMEM106C TMEM237 TMEM97 TMPO TMSB15A TOP2A TPX2 TRPM3 TTK TTR TUBA1B TUBB TUBB4B TUBB6 TUBG1 TULP1 TYMS UBB UBE2C UBE2S UBE2T UCP2 UHRF1 UNC119 UNG UQCC2 USP1 VDAC3 VRK1 WDR76 XRCC2 YBX1 YPEL2 ZNF462 ZNF704 ZWILCH ZWINT

Column: 12967_2023_4211_MOESM7_ESM.xlsx-MSMB_reg_UMAP_DEG-Cluster_4
Genes (333): ACAT2 ACOT7 ACYP1 ADGRV1 AKIRIN2 ALDOA ANP32B AP5M1 ARHGAP18 ARID4A ARL4D ARL6IP1 ARL6IP6 ASF1B ASRGL1 ATAD2 ATAD5 B2M BARD1 BAZ2B BEX3 BHLHE22 BRCA1 BRCA2 BRIP1 BSG BTG1 BTG3 BUB3 CACNA2D1 CADPS CARHSP1 CASP8AP2 CBX5 CCDC14 CCNB1 CCNE2 CD9 CDC45 CDC6 CDCA5 CDCA7 CDK1 CDK2 CDK4 CENPF CENPH CENPK CENPM CENPQ CENPU CENPW CEP15 CFL1 CHAF1A CHAF1B CHCHD2 CHEK1 CHGA CIRBP CISD1 CISD2 CKB CKS1B CLSPN CMC2 CNTLN COL27A1 CRABP2 CSRP2 DAAM1 DCK DCTPP1 DEK DGKB DHFR DMD DNAJC9 DNMT1 DRAP1 DSN1 DST DTL DTYMK DUT DYNC2I2 E2F1 EEF1B2 EIF4EBP1 EPS8 ESCO2 ETV1 EZH2 FADS1 FAM111A FAM111B FANCA FANCD2 FANCL FBLN1 FDPS FEN1 FTL FUS FXYD6 GABRG2 GAPDH GGCT GGH GINS2 GLCCI1 GMNN GNB3 GNG4 GPR155 GPX4 GRIA2 H2AC6 H2AZ1 H2AZ2 H3-3A HADH HAT1 HAUS1 HDAC2 HELLS HES6 HIRIP3 HLA-C HMGB1 HMGB2 HMGN2 HMGXB4 HNRNPAB HNRNPF HPRT1 HSPA8 HSPD1 IDH1 IDH2 IFT25 IMPG2 ISYNA1 KDM5B KPNA2 KPNB1 LAGE3 LAPTM4B LDHB LHFPL6 LIG1 LMO7 LSM3 LSM4 LSM6 MACROH2A1 MAD2L1 MANF MCM10 MCM2 MCM3 MCM4 MCM5 MCM6 MCM7 MEA1 MGME1 MIF MIS18A MMS22L MNS1 MPP4 MSH2 MSH6 MSI2 MT-ATP6 MT-ND3 MT2A MTHFD1 MTHFD2 MYBL2 N4BP2L2 NABP2 NALF1 NAP1L4 NASP NCAPG NCAPH2 NCOR2 NDUFA6 NDUFB11 NDUFB2 NNAT NOP56 NPR3 NRL NSG1 NSG2 NUCLEOLIN NUDT1 ORC6 PA2G4 PAFAH1B3 PAICS PARP1 PAXX PCDH9 PCLAF PCNA PDE1C PEG10 PGAM1 PGM2L1 PHACTR2 PHLDA1 PKM PKMYT1 POLD2 POLD3 POLR2L PPIA PPM1G PPP2R2B PRDX1 PRDX2 PRDX3 PRIM1 PRKDC PRNP PRXL2A PSIP1 PSMC3 PSMC3IP PTMA PTN PTPRO PXMP2 RAD51 RAD51AP1 RAD51C RANBP1 RBBP7 RBP1 RBX1 RELN REV3L RFC1 RFC2 RFC3 RFC4 RFC5 RHEB RIC3 RMI2 RNASEH2A RNASEH2B RNASEH2C RPA2 RPA3 RPS27 RPS29 RPS5 RPSA RRM1 RRM2 RTN1 S100A10 SAE1 SAMD3 SEC62 SERPINF1 SHD SIVA1 SKA2 SLBP SLC25A5 SLF1 SMC1A SMC2 SMC3 SMC4 SMS SNRPB SNRPD1 SPATS2L SRGAP3 SRRM4 SRSF2 SRSF3 SRSF7 SSRP1 SSTR2 STMN2 SUMO2 SYNE2 TAFA4 TDRD9 TECR TERF1 TEX30 TIMELESS TK1 TMEM106C TMEM97 TMEM98 TMPO TMSB15A TPM3 TRPM3 TSC22D1 TTR TUBA1B TUBB TUBG1 TULP1 TYMS UBA2 UBE2C UBE2T UFD1 UHRF1 UNC119 UNG UQCC2 USP1 VRK1 WDR76 XRCC2 XRCC5 YWHAQ ZFHX4 ZWILCH ZWINT

Column: 12967_2023_4211_MOESM7_ESM.xlsx-MSMB_reg_UMAP_DEG-Cluster_5
Genes (458): ABHD14A ADD3 AK9 AKAP12 AKAP9 ALDH9A1 ANKIB1 ANLN ANP32E APOLD1 ARHGAP11A ARHGAP11B ARHGAP18 ARL4A ARL4D ARL6IP1 ARMC1 ASPM ASRGL1 ATCAY ATP2B1 ATP5F1A ATP5F1B ATP6V1G1 AURKA AURKB B2M BARD1 BAZ2B BEX4 BIRC5 BORA BRD8 BTG1 BTG3 BUB1 BUB1B BUB3 C12orf57 C1orf21 C21orf58 C2orf69 C4orf46 CA11 CA4 CACNA2D1 CADM1 CADPS CALM2 CALM3 CAMK2B CBR3 CBX1 CBX3 CCAR1 CCDC18 CCDC34 CCDC88A CCNA1 CCNA2 CCNB1 CCNB2 CCND2 CCNG1 CCNG2 CCT5 CDC20 CDC25B CDC25C CDC27 CDCA2 CDCA3 CDCA8 CDK1 CDK14 CDK19 CDK6 CDKN1B CDKN2A CDKN2C CDKN2D CDKN3 CENPA CENPC CENPE CENPF CENPL CENPN CENPU CENPW CEP135 CEP170 CEP41 CEP55 CEP70 CEP97 CFAP69 CFLAR CGGBP1 CHGA CHGB CHMP2A CIP2A CIRBP CIT CKAP2 CKAP2L CKAP5 CKS1B CKS2 CLDN12 CLGN CMC2 CNIH4 CNTNAP2 CNTRL COL27A1 COX14 COX20 COX8A COXFA4 CRABP2 CST3 CUTA CYCS DAAM1 DBF4 DBI DCAF7 DCTN3 DCXR DDAH2 DDX24 DDX39A DEK DEPDC1 DEPDC1B DESI2 DGKB DIAPH3 DLGAP5 DPP7 DPY19L2 DTYMK DYNC2I1 DYNLL1 ECT2 EFHC1 EIF4A2 EIF4E ELAVL3 EMC9 ENDOG EPS8 EZH2 EZR FAM133B FBLN1 FBXO5 FKBP2 FLRT3 FOXM1 FRMD4B FTL FZR1 G2E3 GABRA5 GABRG2 GADD45G GAS2L3 GATAD1 GGH GINS2 GLRX5 GNB3 GOT1 GPC2 GPM6A GPR155 GPSM2 GPX4 GRIA2 GSTO1 GSTP1 GTPBP10 GTSE1 H1-10 H2AX H2AZ1 H2AZ2 H4C3 HACD3 HDGF HES6 HJURP HMGB1 HMGB2 HMGB3 HMGN2 HMGN3 HMMR HNRNPA2B1 HNRNPH3 HNRNPM HNRNPU HP1BP3 HPCA HPCAL1 HSD17B11 HSP90B1 HSPA8 HYLS1 ILF2 IMPG2 JADE1 JPT1 JUNB KCNA5 KHDRBS2 KIAA0586 KIF11 KIF14 KIF15 KIF18A KIF20A KIF20B KIF22 KIF23 KIF2C KIF4A KIF5B KIFC1 KLF6 KLHDC2 KMT5A KNL1 KNSTRN KPNA2 KRIT1 LAPTM4A LBR LDHA LDHB LGALS1 LHFPL6 LHX2 LIMCH1 LMNB1 LMNB2 LMO7 LSM5 LUC7L3 MACROD2 MAD2L1 MAP1LC3A MAP4K4 MARCKS MAZ MDH1 MIS18BP1 MKI67 MORF4L2 MPHOSPH8 MPP4 MT-ND5 MT2A MTERF1 MXD3 MYEF2 MYL6 MZT1 MZT2B N4BP2L2 NALF1 NAV1 NCAPD2 NCAPG NCAPH NCOR2 NDC80 NDE1 NDUFAF3 NEIL3 NEK2 NEUROG1 NIPBL NMU NPR3 NREP NRL NRXN1 NSD2 NSG2 NUCKS1 NUDCD2 NUF2 NUSAP1 ODC1 ODF2 OIP5 PAK4 PARP6 PARPBP PBK PCBP4 PCDH17 PCDH9 PENK PEX1 PFDN5 PHACTR2 PHF19 PHLDA1 PHPT1 PIF1 PIM1 PIMREG PKM PLK1 POLR2I POLR2J3 POLR2L PPP2R2B PPP2R5C PRC1 PRDX1 PRDX2 PRELID1 PRL PRPSAP1 PRR11 PSIP1 PSMA4 PSMB5 PSPH PSRC1 PTHLH PTMS PTPRO PTTG1 QSER1 QTRT1 RAB13 RACGAP1 RAD21 RAN RANGAP1 RASSF1 RBFOX2 RBM48 RBMX REEP4 RHEB RHNO1 RIC3 RIMS2 RNF26 RNFT2 RPH3A RPL41 RTKN2 RTN1 RUVBL2 S100A10 SACK1D SAMD3 SAPCD2 SAT1 SCLT1 SELENOH SELENOW SEPHS1 SEPTIN7 SERPINF1 SESN3 SFPQ SGCB SGO1 SGO2 SHCBP1 SKA2 SLC4A8 SLC8A1 SLF1 SMARCA1 SMC2 SMC3 SMC4 SMIM14 SMS SMTN SNAP25 SOX11 SOX4 SPA17 SPAG5 SPC24 SPC25 SPDL1 SPOCK1 SRI SRP14 SRRM4 SRSF3 SRSF7 STEAP1 STMN1 STX3 SUN2 SYNCRIP SYT4 TACC3 TAFA4 TDRD9 TECR TGIF1 TIMP2 TMBIM6 TMEM91 TMPO TMSB15A TMX2 TOP2A TPI1 TPX2 TRIM59 TRIM69 TROAP TRPM3 TSPAN13 TTK TTR TUBA1B TUBB4B TUBB6 TULP1 TULP3 TYMS UBALD2 UBE2C UBE2S UBE2T UCHL1 UCP2 UNC119 USP1 USP13 VAMP2 VBP1 VDAC3 VIM WEE1 WSB1 XPO1 ZFHX4 ZMYND10 ZNF462 ZWINT

Column: 12967_2023_4211_MOESM7_ESM.xlsx-MSMB_reg_UMAP_DEG-Cluster_6
Genes (800): ABCD4 ABHD17A ABLIM1 ACBD3 ACTG1 ADD1 ADGRV1 AFAP1 AHI1 AIDA AKT1 ALDOA ALG5 ALYREF AMER2 ANAPC11 ANP32B AP1AR AP5M1 APMAP ARFGAP2 ARGLU1 ARHGAP18 ARHGEF12 ARID4A ARID4B ARL3 ARL4D ARL5B ARL6IP1 ARL6IP5 ARLN ASPHD1 ATF6B ATMIN ATN1 ATOX1 ATP2B1 ATP5F1A ATP5F1D ATP5MJ ATP5MK ATP5PD ATP6V0B ATP6V0E2 ATXN7 ATXN7L3B AZIN1 B2M B3GALNT2 B3GAT2 BARHL1 BASP1 BAZ2B BBLN BBX BCAP31 BCL7C BDP1 BHLHE22 BLOC1S4 BMERB1 BNIP3 BOD1L1 BRD2 BRD7 BRI3 BSG BTG2 C11orf58 C12orf57 C1QTNF4 C1orf122 C1orf35 CA11 CAB39 CACNA2D1 CADM1 CADPS CALD1 CALM1 CALM2 CALM3 CAMK2B CAMK2N1 CAMK2N2 CARMIL1 CASC3 CBLN1 CBX1 CBX3 CCDC12 CCDC14 CCDC152 CCNB1 CCND2 CCNG2 CCNI CCNL1 CD151 CD24 CD63 CD9 CDC42 CDC42BPB CDHR1 CDK17 CDKN1B CDV3 CELF1 CENPF CENPV CENPW CEP170 CERK CFAP298 CFAP97 CFL1 CGGBP1 CHCHD10 CHD3 CHD6 CHD7 CHD9 CHKA CIRBP CKS1B CLK1 CLPTM1L CLTB CMPK1 CNIH2 CNOT6 CNP CNPY2 CNTNAP2 COA4 COL27A1 COPS2 COPS6 COX20 COX8A COXFA4 CPE CRABP2 CRACD CRMP1 CRYAB CRYBG3 CSNK1E CSPG5 CSRP2 CTNNBIP1 CTXN1 CUL3 CWC25 CXADR DAAM1 DACH1 DAP DBI DCBLD2 DCN DDX1 DDX24 DENND2B DEXI DGKB DHX36 DIPK2A DLG3 DMD DNAJA2 DNAJC3 DPM1 DPP7 DPYSL3 DPYSL4 DST DUSP5 DYNC1LI2 DYNLL2 EAPP EBPL ECI1 EEF1A1 EEF1A2 EFHC1 EGR1 EIF1AY EIF3E EIF4B EIF4EBP2 EIF4G2 EIF5 ELOB ELOVL4 EMC4 EMX1 EN2 ENAH ENDOG ENDOV ENHO EPB41 EPC1 EPS8 ERBIN ERC1 ERG28 ERGIC3 ERICH1 ERV3-1 ESYT2 ETV1 EVL EXPH5 EYS FABP5 FAM107B FAM133A FAM171A2 FAM181B FAM50A FAM76B FAM89B FAU FBXO11 FLRT3 FMNL2 FNBP1L FNDC5 FOS FOSB FRMD4B FSTL5 FTH1 FUBP1 FXYD6 FYN G3BP2 GABRA5 GABRB3 GABRG2 GADD45G GCSH GFAP GGH GLCCI1 GLRX5 GLUL GNAS GNB1 GNB3 GNB5 GNG2 GNG4 GNG5 GOLGA8B GPATCH8 GPC6 GPM6A GPR12 GPR155 GRK2 GRM8 GRSF1 GSPT1 GTF2I H1-0 H1-10 H1-2 H1-3 H1-4 H3-3A H4C3 HACD3 HDAC2 HDGF HDLBP HERC2 HERPUD1 HES6 HEY1 HINT3 HIPK1 HLA-A HLA-C HMGB2 HNRNPA3 HNRNPAB HNRNPD HNRNPH1 HNRNPH3 HOMER3 HOOK2 HOXA7 HPCA HPCAL1 HRAS HSBP1 HSP90AA1 HSP90B1 HSPA4 HSPA5 HTATSF1 HUWE1 IDH1 IER2 IER3IP1 IGFBPL1 IGSF21 IMPG2 ING2 INSM1 JKAMP JPT1 JUN JUNB JUND KCNA1 KCNA5 KCNIP4 KCNQ2 KDM1A KHDRBS1 KIAA0232 KIAA1191 KIF1A KIF1B KIF2A KIF3B KIF5B KIF5C KLF6 KLHL13 KMT2E KPNA2 KRT10 KTN1 LAMTOR1 LAMTOR3 LAPTM4A LAPTM4B LBH LDHA LGALS3BP LHFPL6 LHX2 LIN7C LMAN1 LMAN2 LMO4 LMO7 LSM12 LSM5 LUC7L3 LZIC MACROD2 MAP1B MAP1LC3B MAP2 MAP2K2 MAP4 MAP4K4 MAP6 MAPT MARCKS MARCKSL1 MAZ MCM3 MCRIP1 MDK MDM4 MESD METRNL METTL9 MFAP4 MFSD11 MINDY2 MKI67 MNAT1 MOB1B MOBP MPC2 MPHOSPH8 MPP3 MPP4 MPRIP MRFAP1 MSL1 MT-ATP6 MT-ATP8 MT-CO1 MT-CO2 MT-CO3 MT-CYB MT-ND1 MT-ND2 MT-ND3 MT-ND4 MT-ND4L MT-ND5 MT-ND6 MT1F MT3 MTDH MTF2 MTURN MXD4 MXI1 MYDGF MYL6 MYL6B MYO10 MYO5A N4BP2L2 NACA NALF1 NAPB NCK2 NCOR2 NDUFA9 NDUFB4 NDUFC1 NDUFS3 NEMF NETO2 NEUROD2 NFIA NFIX NFYB NGDN NHLRC3 NICOL1 NKTR NLRP1 NNAT NOP56 NPR3 NR2F1 NRDE2 NRL NRN1 NRXN1 NSD2 NSG2 NT5DC2 NTM NUCLEOLIN NUDT21 NUDT4 NUSAP1 NXPH1 ODC1 ODF2L PABPN1 PAK2 PANK3 PARD6A PCDH9 PCDHB9 PCMT1 PCNA PCSK1N PCSK7 PDE1C PDIA3 PDIA6 PDIK1L PEA15 PEG10 PERP PET100 PEX5L PGLS PGM2L1 PGRMC2 PHACTR2 PHC2 PHF14 PHIP PIK3R1 PINK1 PIP4K2B PJA2 PKIA PKM PKN2 PLAGL1 PLCL2 PLEKHO1 PLPPR3 PNISR PNMA1 PNMA8B PNRC1 POLE4 POLR2J3 PPFIA2 PPIG PPP1R14B PPP1R1A PPP2CB PPP2R2B PPP2R2D PPP3CA PPP3CB PPP3R1 PRAME PRC1 PRDM8 PRDX1 PRDX4 PRDX5 PRKAR1A PRKAR2B PRKD3 PRKX PRL PRR4 PRRC2B PRRC2C PSIP1 PSMA4 PSMB1 PSMB5 PSMB7 PTBP2 PTEN PTMS PTOV1 PTP4A2 PTP4A3 PTPN11 PTPRO PTTG1 R3HDM2 RAB13 RAC1 RALBP1 RASSF8 RBFOX3 RBM23 RBM24 RBM3 RBM39 RBM4 RBM5 RBM6 RDH11 RELN REV3L REX1BD RHBDD2 RHOBTB3 RIC3 RICTOR RIMS2 RND2 RND3 RNF11 RNF144A RNF145 RNF187 ROCK2 ROGDI RPF1 RPH3A RPL10A RPL13A RPL21 RPL22 RPL23 RPL24 RPL27A RPL30 RPL37 RPL38 RPL7 RPL7A RPL9 RPN2 RPS10 RPS14 RPS17 RPS18 RPS19 RPS24 RPS27 RPS29 RPS3A RSBN1L RSPO3 RTN4 RUFY3 RUNDC3A RWDD4 RYBP S100A10 SAC3D1 SAMD3 SAP30 SBK1 SCOC SDCCAG8 SELENOS SELENOW SEMA3A SEPTIN11 SEPTIN3 SEPTIN9 SERPINF1 SESN3 SET SF1 SH3BGRL3 SH3BP5 SH3GL2 SH3GL3 SH3PXD2A SHF SHPRH SIPA1L2 SKA2 SLAIN1 SLAIN2 SLBP SLC12A2 SLC25A4 SLC30A9 SLC7A14 SLC8A1 SLIRP SMARCA4 SMARCD3 SMC4 SMIM14 SMS SNCAIP SNN SNRPB SNRPD3 SNRPN SNU13 SNW1 SOCS7 SON SOX11 SPAG9 SPAST SPATS2L SPCS1 SPCS2 SPIN1 SPIRE1 SPTAN1 SPTSSA SRM SRP9 SRRM4 SRSF5 SSBP4 SSTR2 SSU72 ST18 STMN2 SUMO2 SYP TAF10 TAF15 TAFA4 TBC1D14 TBC1D9 TCAF1 TCEA1 TCEAL2 TDG TDRD9 TECR TESC THAP12 THAP2 THOC2 THRA TLE1 TLE5 TM2D3 TMBIM6 TMCO1 TMED2 TMED9 TMEM108 TMEM147 TMEM158 TMEM167A TMEM176B TMEM230 TMEM243 TMEM38B TMEM59 TMEM87A TMOD2 TMPO TMSB10 TMSB15A TNRC6B TOGARAM1 TOMM7 TOP2A TOP2B TOX3 TP53BP2 TP53INP2 TPD52 TPI1 TPM1 TPM3 TPM4 TPT1 TRA2A TRA2B TRIM13 TRIM28 TRIM36 TRIM37 TRIM44 TRPM3 TSHZ3 TSPAN3 TSR3 TTC14 TTC3 TTF1 TTLL7 TTR TUBA1B TUBB TUBB2A TUBB2B TUBB4B TUBGCP2 TULP1 TUSC1 TWF1 TXN U2SURP UBAC1 UBALD2 UBE2C UBE2E3 UBE2K UBE2L6 UBE2M UBE2R2 UBE2Z UBTD2 UBTF UBXN4 UCHL1 UGCG ULK2 UNCX UPF3B UQCR10 UQCRB URI1 USP22 USP46 VASH2 VAT1L VEGFB VIM VPS26B WASF3 WBP4 WSB1 WSB2 YBX1 YES1 YPEL1 YPEL3 YTHDF2 YWHAH ZBED11 ZBTB18 ZEB1 ZFAND3 ZFHX4 ZFPM1 ZMYM4 ZMYND11 ZNF138 ZNF32 ZNF358 ZNF385B ZNF397 ZNF704 ZNF91 ZNRF1
